Paper: PMC9581595
Source: Rummagene, which extracts columns of genes from supplementary tables. Genes are given as human symbols even where the study used another organism, and not in the table's order.

Column: 3798741.f1.docx-0-pink_model_p_0_02
Caption: The correlations between the 5-hmC level with phenotype by WGCNA  Click here for additional data file
Genes (64): MESP2, TUBGCP6, ACTL10, RPS18, GPER1, ZAR1, CCL3, SPRR2B, IRF8, TMEM139, FES, USP17L7, CATIP, AURKAIP1, JAG2, DNLZ, AIFM3, TRIM46, C5AR2, GON7, OR10J1, BCKDK, SAT2, SNAI3, RPL11, GPR151, DDI2, CABP4, CXCL3, TLR9, ADA2, MYC, SLC52A3, NCR3, APOF, P2RY13, VWA1, LTB4R2, GPRIN2, THOC6, C8G, FNDC11, PGLYRP2, SRXN1, CIB3, ZDHHC19, EFNA1, BCL2A1, HYAL2, NTHL1, CYBA, RTP3, CD300LF, RARRES2, ARHGAP1, CBARP, BLOC1S4, S100A2, MRPS12, SERPINF2, TMEM160, SIGLEC16, S1PR4, MPDU1

Column: 3798741.f1.docx-0-pink_model_p_0_02_1
Caption: The correlations between the 5-hmC level with phenotype by WGCNA  Click here for additional data file
Genes (55): CCNO, LGALS12, HPD, ZNF551, TMEM278, PLCG1, MICB, MC1R, ZBTB18, TINAGL1, MAN2A2, MIEF2, ITGAL, DENND10, KLK4, GBA2, ZNF669, ST6GALNAC1, IL10RA, SEC61A1, CDH24, ALDH4A1, ACSL1, EFNB2, FAM32A, CGB5, APBB1IP, ACOX1, PRR14L, CHRNE, USP22, UBXN1, MANSC1, FAM8A1, BICDL2, MXRA7, TMEM203, TGFBR3L, CBX2, TEDC1, PDE12, RASL11B, DCDC2B, SERPINF1, FLYWCH2, AQP3, KIAA0930, NDUFS8, HERPUD1, FKBP1A, MCF2L, PAQR7, SUN2, PRKAG3, SCGB2B2

Column: 3798741.f1.docx-0-purple_model_p_0_04
Caption: The correlations between the 5-hmC level with phenotype by WGCNA  Click here for additional data file
Genes (63): CEND1, C9orf40, HSD17B8, CAMP, PPP4C, DUSP22, FAM25A, POLD4, ZNF154, ATAD3B, PPP2R5B, HLA-A, KRTAP10-1, SNX22, ST3GAL4, NUDT8, C1QTNF12, SLC25A52, BEGAIN, SLC4A3, PGGHG, ACP1, AQP7, PEAK3, KLF5, SCNN1D, ZNF671, HIGD1B, MTFP1, PANX2, PLSCR3, TNFRSF4, RHBDD3, SPDYE3, SLC29A4, RHBDF1, FIS1, GPSM1, ZNF22, SUSD2, CDRT15L2, GSTM5, TMEM52, RPL18, KBTBD6, CANT1, HLA-DRB5, SAA1, CLCN2, PRR35, SECTM1, KRT16, SLC52A1, CROCC, PSENEN, CSH2, SAP25, NDUFA2, GPR52, PLXNB2, PDXDC1, SPRN, MZT2B

Column: 3798741.f1.docx-0-brown_model_p_0_02
Caption: The correlations between the 5-hmC level with phenotype by WGCNA  Click here for additional data file
Genes (75): TCIRG1, CRKL, C1orf35, B4GALT5, GPR84, NSUN5, ARRDC1, EID3, RHBDL1, TACSTD2, CSF3, LRRC4, RAB24, MAGEF1, SLC16A11, C1S, TNNC2, GPR27, TRAPPC6A, CHCHD10, RPS8, AP5B1, TPPP2, MED11, P2RY11, GHRL, S100P, HBB, CEBPE, BORCS6, VPS18, IL17C, LTF, C16orf86, HEPN1, OXLD1, ZNF511, KRTAP5-11, PABPC3, TMEM174, DRAP1, GARIN4, OR56A1, GAMT, KRTAP10-4, MDK, ABTB1, LCN2, UBL4B, TRAPPC2L, CIMAP1A, C11orf42, SLC16A3, CPTP, LRG1, PGLYRP1, ZSCAN10, POU5F2, LTB4R, MSRB1, SPATA25, LCAT, FGL2, CEACAM8, ACKR5, MLNR, FKBPL, EMILIN1, METRNL, TGFB1I1, DEFA4, FOLR3, GBA1, CLDN3, SPDYC

Column: 3798741.f1.docx-0-brown_model_p_0_02_1
Caption: The correlations between the 5-hmC level with phenotype by WGCNA  Click here for additional data file
Genes (73): CGB2, APMAP, MMP11, LBR, PPP1R3D, TMEM273, PSMC5, SERPINB2, RAMP3, ZMYND10, STOML2, FSTL3, LASP1, GLRX2, MXD3, MRPS26, CLCNKB, NIT1, BCKDHA, C1RL, CD1E, SLC16A13, CFD, TMEM185B, SPIC, BATF2, PDE6G, TPI1, TPBG, OR4N4, KCNK18, IRF9, PXN, CYP2D6, CD207, RTL6, SLC45A4, IL23A, GPR4, ZNF513, FITM2, LGALS3, ANGPTL4, ITPRIP, STOML1, STING1, RPL27, BRI3, FXYD1, RPL30, LPCAT1, NPPC, CEBPA, POMT1, AKR7L, WNT11, FADS2, KRT18, RCC1, ZNF770, STBD1, SLC2A4RG, FN3K, CHCHD1, ZNF469, ZNRF3, DGKZ, BCL2L15, TCF23, KRT12, HUS1B, CRIP1, BCL2L10

Column: 3798741.f1.docx-0-brown_model_p_0_02_2
Caption: The correlations between the 5-hmC level with phenotype by WGCNA  Click here for additional data file
Genes (71): ASCL2, OTULINL, CEACAM6, MKNK2, CDH16, MFAP2, ZSCAN22, NOP53, CMAS, CEACAM3, PLAAT2, CPNE2, FCN3, SNAPC2, IL2RB, TIGD6, PAOX, CORO2A, HTR1B, PHGR1, HIRIP3, PDE4DIP, NRN1, ANXA11, DHX15, TP53I11, GHSR, TCN1, RAB29, KRTAP4-11, TENT4A, CCN1, DHRS13, TAGAP, LDLRAD4, SYTL1, CNTFR, GFI1, TUSC2, OOEP, IGFBP6, PRELP, C2orf15, PTGDS, MRPL58, TEDDM1, ITIH3, PIK3IP1, ZC3H12A, FAM43A, C3, ETS1, QPRT, CYP17A1, ZNF256, G0S2, APOA1, SSBP4, RCVRN, FSCN1, GOLM1, CABLES1, TBC1D14, SSRP1, PCSK6, SIGIRR, B3GALT6, IFI35, PDK2, ATP10A, HFE

Column: 3798741.f1.docx-0-brown_model_p_0_02_3
Caption: The correlations between the 5-hmC level with phenotype by WGCNA  Click here for additional data file
Genes (41): ACP2, GHRH, TUBB6, ATP2A2, NXN, HLA-C, CNPY3, TMEM92, PRSS22, GGT1, C3orf80, ARL2, RPUSD2, MICAL1, ZSCAN25, SMYD4, TRPV3, SMCR8, HRH1, CCDC200, ZNF835, SCO2, PROB1, KIF21B, ZKSCAN4, PLA2G12B, FOXI2, GMNN, FAM47E-STBD1, PIN1, THAP1, ZMAT2, DBNDD1, MMP27, MPZL3, USP36, XKR8, GRAMD1A, KLC3, SLC18A3, GYS2

Column: JO2022-3798741.nxml--Unnamed_0
Caption: and -1.25, respectively. The genes with logFC >1 or logFC <-1 are shown in **Table 1**  Different 5-hmC levels of hub genes with logFC>1PGLYRP1LCN2LRFN4RNF208FLJ40292EID3FLJ34208S100PMIR210HGPMEPA1LRG1TACSTD2HSD17B1LOC728819C20orf195MTRNR2L3S1PR4GPERNKX6-3MRGPRX4MFSD6LCROCCP2DAPK3SCGB1C1LOC653486OR51B2OR51M1MRGPRX1
Genes (21): LRG1, PMEPA1, EID3, MRGPRX1, OR51B2, FNDC11, OR51M1, HSD17B1, MFSD6L, SCGB1C1, S1PR4, DAPK3, PGLYRP1, NKX6-3, S100P, MRGPRX4, TACSTD2, LRFN4, RNF208, LCN2, GPER1
